Paper: PMC6380806
Source: Rummagene, which extracts columns of genes from supplementary tables. Genes are given as human symbols even where the study used another organism, and not in the table's order.

Column: medi-98-e14302-s002.xlsx-Supplementary_Table_S2-Symbol
Caption: Supplemental Digital Content
Genes (898): EED, LSM5, RFLNB, ICAM5, ZNF70, TOM1, RAB23, MYOM2, SPATA33, DNAH2, SYTL2, ODR4, SNAPC2, POLR1F, EMG1, KDM4B, TMEM8B, TEX30, SETD5, ZSWIM7, EIF3H, RAD1, PCNT, PRMT2, TMEM107, DCUN1D2, LPCAT3, TVP23C-CDRT4, RPL27A, TRAPPC2L, KRABD2, APOL6, COPS3, TMED1, SLC9D1, UBE2G1, GTPBP6, GSTM5, NIBAN1, WNT5B, SMCR8, TMEM126A, PTGS2, SUGCT, IPO5, MORC3, XG, SNRPE, HOXA13, KAT6A, ARL8A, NIFK, CEP72, IL6R, CTC1, GPR155, HOMEZ, PRR7, FANCE, PARVG, ATP23, ZNF287, GAS7, OSR2, RNF139, STX8, ENPP4, HS3ST3A1, ERAP2, ZNF16, CAVIN3, GON4L, CHD1L, TMEM67, WDR27, KDM6B, PFAS, TAPBPL, ZNF286A, IRX2, CCDC82, CFAP298, TTC3, RRAD, MAGED2, RSAD2, C17orf107, BHLHE41, ABL2, FGD1, CXorf38, PCCA, CUL9, GPR3, BTG2, HS3ST3B1, HMOX1, PRPS2, HMSD, CDADC1, BMP6, PPFIA4, FAM91A1, ZFPM2, THBD, ZNF318, SMAD3, PPP2R3B, SLC2A3, MIB2, ELAC2, MMP23B, RHOU, ELOB, GPX2, GNE, S100A10, NRSN2, CDK18, MYO16, COL6A1, ABCC10, RAMAC, ZNF700, ALDH1A3, COX10, ZNF322, STK32B, CFL2, MAD2L1BP, GGACT, TFDP1, CCDC198, LCA5L, SAMM50, ALKBH8, TERT, PTPN12, NF2, SUV39H1, ADGRA2, ASL, PWP2, PHB2, GPI, LRRC75A, MEA1, GMDS, SLC6A6, DACT1, ZFYVE26, PORCN, RAB4B, MUC1, GSTT1, BIVM, FMOD, TNPO2, BOC, ADORA2B, DAAM1, CPNE1, RNFT1, PTGER2, INSRR, CPNE5, ABCF2, KLHDC1, CBR3, ZEB2, GSDME, MBOAT1, PTGR3, CHD3, HSBP1, CDC73, COBLL1, MR1, PRB2, PPAN, TBC1D10A, AASDHPPT, MZT1, HIKESHI, CENPV, STAT1, C14orf119, GPC6, LONRF1, PLA2G6, MPC2, PHF20L1, PAXIP1, CUL7, LGR6, HOMER2, TMEM229B, CST3, ZNF134, DAZ1, FOXP4, USP16, KMO, CPLANE1, BTBD1, APOL2, TRIB1, IQSEC1, CYP4V2, AMOTL1, ERGIC2, PHC1, KCNK17, HSPB6, TMEM123, USP9Y, NBPF12, EFHD1, MYC, FMO5, CD99, APBA1, NCF4, FANCA, BACH1, TM2D2, VOPP1, TMEM18, CMTM8, CDC123, PBX2, DYRK4, VAMP2, CEBPG, GMPPA, EPDR1, RANGRF, GSPT2, TIAM1, PRPH2, RASA3, TENM4, MRPS10, NUP153, ARCN1, ENDOD1, PICALM, KRAS, MRPS18A, PPM1D, PLAUR, DCAF13, SLC7A8, FARSA, KDM8, LSS, TRIR, APRT, FOXO3B, TSEN15, XPO5, CCDC134, TXNL4A, DHRS7B, NEMF, NIPSNAP1, KLF12, FDX1, FUT8, CD14, KLHDC3, PER1, HSP90AB1, OTUD1, ZNF155, ALKBH5, GALNT16, KIF13A, FBXW9, SYCE2, DYNC2I1, TOR1AIP1, FAM20B, RECQL, TAF8, USP22, PLA2G4A, ING1, EDEM3, FOXM1, RO60, ANKFY1, EDC3, HAS2, UTY, PSMF1, UPP1, EXOC2, ZNF181, PRKD1, COL11A2, TAF1C, AKAP10, NBPF11, NATD1, NT5M, PDCD2L, SLC29A1, ANKRD49, EML5, STK24, VAMP4, NAXD, DDAH2, POLR1C, HMGCS1, TOP3A, PCBP3, NACAD, MTCH1, LIG4, ARVCF, LRRC3, CENPL, TSHR, OCIAD1, PCID2, DYNC2H1, NHERF1, PMP22, RPA3, GDPGP1, CEACAM1, LLGL1, PTGDR, PIP4K2A, KIF7, SLC20A2, THEM5, NXN, OARD1, GRAMD1A, GPR183, PARD6G, CIAO2B, MAP2K2, NGDN, RCOR1, TRDMT1, SIX1, FBXL15, EGFR, SLC35E2B, ZNF302, MRPL17, PRPSAP2, CIAO2A, THBS3, HSD17B7, CTDP1, CARS2, TNRC6A, ATF6B, UPF3A, INHBA, PIP4P1, UQCRQ, DHRS13, KIFC3, RFTN2, TM7SF3, CDRT4, NID2, SH2D2A, SLC25A6, UBALD1, IL7R, MXRA5, TRAPPC1, ELN, ROBO3, FAM8A1, GADD45A, ETFDH, TJAP1, BRMS1L, POGLUT3, RCAN1, SCO1, CFAP44, RBM26, SYNE3, GCA, ACAD8, RASAL2, ETV1, DNPEP, LAMP1, FGFR1, CCDC181, C4A, MED9, SEC23IP, TUBB, USP49, KLHL38, NGRN, WRAP53, FLCN, PFKP, ZNF557, PRKAB2, MAP2K3, YAP1, ATP11A, NTAQ1, FZD9, MRPL39, UBE2K, RPL26L1, ADCY2, RIGI, ZNF713, SREBF1, GPX3, FAM220A, FGGY, ZNF599, CDC16, CFAP45, PARD3, ALDH3A2, ROMO1, NOP2, TOX, MMP13, ZNF626, MPZL1, PTPN4, CDH15, PRRX1, C19orf12, RIPPLY3, PER3, BRPF3, FLII, TYW2, ETFRF1, AKAP17A, SMIM20, ABHD13, ZNF414, UBE4A, TMEM135, BCAS1, RIBC2, WASHC2A, BTG3, DZIP1, GPR161, FAM156A, TMTC4, TMCC2, PIP5K1A, TAX1BP3, POLH, RUNX1T1, CD163L1, RPL26, PLD6, PTPN7, LMCD1, CCNE1, AARS2, C6orf89, FARP1, VPS72, CYB5D1, GUK1, ZFY, CEP78, RHOJ, RNF170, NCBP3, ZBTB7C, MTBP, MRPL2, CSPP1, SNTB1, ZNF507, MCAM, VPS37D, DDX18, FAM120C, SLC35F2, EPN2, RAD51B, MAPK7, GTPBP2, CAMSAP1, NINJ2, ZBTB45, F7, PI4K2B, BORCS8-MEF2B, IFNAR1, LTN1, GART, SERPINB8, SAP30BP, SYBU, MAGOHB, TUFT1, DDX10, LRRC28, NFYA, RNF212B, CCHCR1, NDUFA9, RNF5, ZCCHC3, TTC19, SIPA1L1, APEX2, ZHX1, RNASEH2A, DHPS, CFAP126, KIAA0930, EIF2D, PLPBP, CUL4A, IGF1R, CCT8, ZIC5, GPR153, GSTM1, MRPL55, ZNF18, SLC25A27, WDHD1, GLIS1, BAMBI, SLC45A3, LARP6, BCL3, ENTPD3, RAD23A, RAI1, DEF8, CDH2, MSANTD4, CA8, ALDH1B1, ATP8A1, GPR180, CHAMP1, DCUN1D5, ANKMY2, MNAT1, TATDN1, NUP155, MSANTD2, PLCXD1, ARHGAP42, ZC3H18, SCML1, ITGAE, KLHL20, OSBPL6, JAK2, ATP5MG, GID4, PDGFRA, LYPLA1, CXCR5, PRICKLE4, VEGFA, PGM2, ATAD2, PDGFD, CUL5, RBCK1, LAMC1, FUOM, SEC61G, MYH10, BAG2, HES7, FNDC10, ALKBH6, RPS25, ZNRF3, TOR1AIP2, TVP23C, GK, RUNX1, KCTD12, SOD1, TMEM240, QSOX1, HOOK2, TMEM147, NIM1K, NFATC4, DCP1B, UGDH, METTL16, SQLE, NDUFB9, ANKRD10, ZBTB44, GNG4, TIGAR, HSBP1L1, UBA2, TTC23, KIAA1614, ULK2, CMPK2, AVEN, DEK, CFAP96, RASL11B, IFIH1, ZNF57, WNK1, SIRT7, FKBP4, FOXJ2, F10, TACC2, NDFIP2, NKD2, DSCC1, LRFN3, SAYSD1, CTNS, ZBED6, YIPF3, SLC36A4, NECTIN1, LCTL, SLC4A7, RIT1, KCNAB3, PPT2, CEP89, ATPAF2, TRIM27, YBX3, MCF2L, UBAC2, PPIL1, HUNK, PLEKHF1, TEAD3, RPL7L1, PSPH, BYSL, COX7B2, ARGLU1, ADAM23, CPA4, SYCP2, FYRD1, RAB15, COLQ, URB1, ITPKC, MEOX2, ERCC5, PPP2R5D, FXYD1, TVP23B, LIFR, PSTK, ELF3, WASHC5, KIF26A, PDCD5, SLC35B2, TEKT3, POLA1, E2F3, UTP23, RAP2A, DHTKD1, DRG2, VPS9D1, TMEM200B, CAPN15, URI1, ERICH1, ANKRD27, NLGN4Y, ANG, NR1I3, TRIM16, TNS3, SLC13A3, SLC30A9, GADD45GIP1, SEC16B, METTL17, TYMP, ARHGEF7, PNMA2, NIPSNAP2, NTRK1, KANK2, DDHD2, CFAP300, MED20, PLPP5, TOGARAM1, TRIM37, SMOC1, FAM114A1, AURKB, NLRC5, BIRC2, C1R, TUBGCP3, POP4, RICTOR, GCDH, PLEKHA2, TMEM220, SMIM14, PDE4A, CDKN2A, NFIX, UQCRFS1, IFITM1, ANXA13, TTI1, STXBP6, SPECC1, NSMCE1, DBF4, TFEB, DLK2, PPP1R12B, ADPRHL1, EFNB3, ZNF184, RAD21, YJU2B, FAAP24, THSD4, COL6A2, TEAD4, PPP1R3E, RBBP7, CLCN5, LCMT1, IFI27L1, OCIAD2, ANGPTL1, MPRIP, HASPIN, ATN1, FANCI, NRGN, CNDP2, NRM, TAF1D, CUL1, ADPRM, GOLT1B, NAV1, GABBR1, LAMC2, NCOR1, METAP1D, INCA1, C5orf63, SDHAF1, MSN, RGP1, THYN1, PEMT, SLC25A10, CHAF1B, PEX39, SIM2, PEPD, TMEM11, SKIC2, XPNPEP3, ZNF136, ZNF382, ARNT, SLC25A35, SSPN, MRPL14, NAA38, OPN3, PSMC4, NEDD8, RGS4, TOMM6, MIEF2, ZNF585A, LETM2, BNIPL, RRP36, FAM156B, POGLUT2, MADD, CRMP1, DNAAF4, DENND3, MAP2K4, MDFI, RHNO1, NR2F2, CASP4, ERLIN2, ADSS1, PXDC1, TMEM126B, LIX1L, VAMP1, NDEL1, DPY19L3, UGGT2, CEP57, MYCBP2, MMP14, OSGEPL1, TOM1L2, EEPD1, HSF2BP, ELMOD1, RASSF8, TARS3, YKT6, BMP7, CC2D1B, NCAPG2, B4GALNT3, RAD51AP1, CCM2, RASD1, TECR, SPG7, TG, PMF1-BGLAP, LIN37, RRP1B, DNAJC3, ZNF491, TOX2, ZNF451, CEP350, NUDT19, PHACTR3, ZKSCAN8, SYNM, CIART, PSMB10, RXRB, NQO1, RNF166, SMDT1, STAB1, SUCO, TNFRSF18, CNTROB, INTS9, TOR3A, C12orf57, EZH2, KIAA1586, TBCC, POLR2I, SC5D, RSBN1L, GRTP1, CTCFL, KCTD15, RNPEP, NUB1, ZIC2, LRP3, RIPK4, CCDC77, TNFSF4, KLC4, SHMT1, BORCS6, CCND3, TPP2, UAP1, P2RX6, H2AC25

Column: medi-98-e14302-s002.xlsx-Supplementary_Table_S2-ID
Caption: Supplemental Digital Content
Genes (894): CDC123, GSDME, NCBP3, ING1, ADPRM, MAP2K3, ANKRD27, LONRF1, NIFK, SEPTIN5, CST3, WNT5B, COLQ, CIAO2B, RUNX1T1, KCNK17, ZNF382, BORCS6, CASP4, DHRS7B, FARP1, APOL6, MAP2K4, RNF170, RBM26, C12orf57, TMCC2, SEC61G, TMEM126B, PHB2, SMAD3, ZNF491, GADD45A, PMP22, AVEN, CDK18, RAD21, EZH2, ABHD13, HOXA13, TJAP1, WASHC5, CXorf38, OSGEPL1, KIF26A, ELOB, SYNE3, NLRC5, TEAD4, SIPA1L1, VPS37D, LIG4, TUBB, RAP2A, ZNF713, CBR3, ABCC10, MYC, HSPB6, NAV1, FGD1, FANCE, RBBP7, TMTC4, IRX2, CFAP126, PCID2, C1R, TTC23, PTGER2, OCIAD2, COL11A2, LPCAT3, NRGN, EDC3, QSOX1, ARHGEF7, CCDC181, CYP4V2, RFTN2, ADPRHL1, RIPPLY3, CTDP1, ULK2, DENND3, THEM5, PEX39, RNF166, FZD9, YJU2B, TMEM18, MAIP1, HIKESHI, UBE2K, RXRB, CA8, CCNE1, ADAM23, NKD2, EXOC2, SLC30A9, FLII, SYNM, CUL1, EML5, SYNJ2BP-COX16, PPT2, SNTB1, CCN3, TIAM1, RSAD2, SNRPE, CHAMP1, MYO16, ATP5MG, ZNF585A, LMCD1, TM2D2, PRKD1, ENDOD1, MRPL39, OARD1, TM7SF3, EPN2, AGAP9, GART, NECTIN1, SOD1, POLR1F, CPLANE1, GAS7, TAPBPL, DNAJC3, NTAQ1, COPS3, PLEKHF1, GTPBP6, GPC6, CMTM8, RFLNB, PDGFD, RNPEP, PEMT, MCF2L, PCNT, RNFT1, ZNF507, MPZL1, PFKP, TEAD3, SLC25A6, RIT1, LAMP1, LCTL, NR1I3, EIF3H, OCIAD1, DCUN1D2, GOLT1B, CEBPG, RPL26, LRRC28, FTCDNL1, RPL27A, PIP5K1A, XPO5, FAM8A1, TECR, PFAS, GRTP1, FUOM, ICAM5, MBOAT1, MSN, POLA1, MYCBP2, STXBP6, WDR27, CCDC77, CFAP44, ITPKC, AKAP10, STK32B, DNAAF4, FGGY, C5orf63, STX8, SYTL2, CMPK2, GUK1, DDX18, ROMO1, KLHDC1, ZNF318, SLC6A6, RBCK1, NF2, UBE2G1, IPO5, GADD45GIP1, ZNF16, NGDN, NFIX, RAD1, RIPK4, EFNB3, RRP1B, OPN3, USP16, BYSL, HSBP1, CIART, POLH, TOGARAM1, RAI1, NDEL1, TVP23B, GCDH, POGLUT3, VAMP2, IL7R, KIAA1586, PER1, TARS3, PHC1, ZNF57, YKT6, SLC29A1, IFIH1, TYMP, PRPH2, EIF2D, FOXJ2, PPP2R3B, CPA4, HS3ST3A1, ENTPD3, PDCD2L, CD14, URI1, CENPV, UQCRQ, ALKBH5, MAP2K2, CCM2, BAG2, DHPS, SCO1, BAMBI, MPRIP, CCND3, GGACT, KIAA1614, AMOTL1, CDC73, COX7B2, BMP6, MCAM, ZNF184, TMEM8B, THSD4, ERAP2, ATAD2, HSF2BP, FMO5, FARSA, ZIC5, TMEM135, SHMT1, EPDR1, BTBD1, DSCC1, NUB1, CTC1, FAM120C, GPR155, RASD1, USP49, ATPAF2, C6orf89, PTGDR, MRPL14, CHD1L, LSS, FNDC10, PRMT2, AASDHPPT, UTP23, MZT1, OSR2, DAAM1, MEOX2, LIN37, PTGR3, GPR161, B4GALNT3, KRAS, OSBPL6, APBA1, NIM1K, CCDC82, SUV39H1, CCHCR1, FAM220A, CXCR5, ZBTB45, DNAH2, SAYSD1, APOL2, ITGAE, MPC2, ZNF286A, BRPF3, CCDC134, LRRC75A, RNF139, ENPP4, SLC13A3, CTCFL, SREBF1, RAD23A, KLHL38, DEK, TXNL4A, FAM20B, ARCN1, TBCC, PPAN, ERICH1, PLPP5, PSMB10, CNTROB, CUL9, MYH10, SLC20A2, ABL2, CTNS, FDX1, TTI1, AURKB, PLPPR2, WDHD1, ROBO3, TAX1BP3, LRP3, NIPSNAP1, IGF1R, DDAH2, ZBTB7C, PLCXD1, CPNE5, DCAF13, PGM2, TOX2, RPL26L1, RICTOR, RGS4, HSBP1L1, DYNC2I1, PSMF1, BRMS1L, VPS9D1, CFL2, RNF212B, ATP8A1, BACH1, GPX3, MDFI, RCOR1, TUFT1, EGFR, NIPSNAP2, NINJ2, SQLE, PHACTR3, KDM4B, PPP1R3E, INTS9, PTPN12, FAM114A1, ZNF700, TRIM27, IFI27L1, CC2D1B, TVP23C, IL6R, SSPN, ETV1, C14orf119, BIRC2, TENM4, PHF20L1, CSPP1, HMGCS1, TOMM6, FXYD1, BTG2, RIGI, GPR180, KLF12, IQSEC1, INSRR, ANGPTL1, P2RX6, PWP2, ZSWIM7, ZEB2, TMEM107, TPP2, TYW2, DACT1, KAT6A, RAMAC, TMEM67, RASL11B, DYNC2H1, DZIP1, AARS2, RAD51B, ANKMY2, MMP23B, LYPLA1, MSANTD4, C4A, UBE4A, TRIM16, HUNK, CUL5, TOX, DBF4, ADORA2B, GPX2, STAT1, PARD6G, INHBA, SPECC1, TOR1AIP1, MEA1, MED20, TEKT3, ZNF181, ELF3, NEDD8, ARGLU1, SKIC2, PAXIP1, NFATC4, SYBU, NACAD, DCP1B, IFNAR1, RASA3, CEACAM1, CEP89, CFAP298, DDHD2, KIAA0930, PPP2R5D, ELN, BOC, CDRT4, ATP23, TAF1C, MAD2L1BP, ADSS1, TOM1L2, HMOX1, PRKAB2, LLGL1, C19orf12, SLC9D1, RNF227, ATF6B, SCML1, RASSF8, ALDH1B1, STK24, FYRD1, YIPF3, MMP14, GMPPA, GSTM5, USP22, PTPN7, GTPBP2, COL6A2, FANCI, RPS25, RAB4B, CENPL, UBAC2, VAMP4, PDGFRA, ARNT, NIBAN1, ZNF451, NT5M, DNPEP, PRPS2, MRPL17, TRAPPC1, RHOU, PICALM, RHOJ, NAA38, TNRC6A, POGLUT2, KIF7, METTL17, ELMOD1, ATN1, TMEM229B, CFAP300, LCA5L, KIFC3, ZNF322, PI4K2B, ANKRD49, CEP57, VEGFA, UTY, ZNF18, TAF1D, KLC4, GSTM1, SMOC1, UGDH, TTC3, NQO1, EFHD1, GCA, ZNF414, SMIM20, FAM91A1, VAMP1, CARS2, CAVIN3, NCF4, NAXD, GID4, FMOD, TOM1, CD163L1, EED, PPM1D, NRM, PSTK, UQCRFS1, CUL7, GABBR1, RPL7L1, ZFPM2, SERPINB8, TRIB1, CCDC198, BTG3, RIBC2, F10, HSD17B7, SAP30BP, RAB23, CDH2, C17orf107, SLC25A27, RO60, ANKFY1, ARHGAP42, MRPL2, ALKBH8, SIRT7, APEX2, TFEB, KIF13A, HMSD, MXRA5, TMEM11, DLK2, MORC3, PDE4A, DHRS13, NID2, STAB1, PLAUR, GSPT2, NDUFA9, NDUFB9, RPA3, PRB2, PPP1R12B, MUC1, MADD, CDC16, HOOK2, EDEM3, NOP2, COX10, INCA1, CCT8, KANK2, APRT, ZBED6, GMDS, FUT8, METAP1D, DYRK4, SMDT1, WRAP53, NCAPG2, FLCN, DDX10, CHAF1B, NGRN, RRAD, USP9Y, VOPP1, SIX1, MAPK7, PNMA2, S100A10, KRABD2, LAMC2, RANGRF, PLPBP, H2AC25, KDM6B, PMF1-BGLAP, PLA2G4A, PEPD, NDFIP2, MR1, GARS1, FANCA, PXDC1, TRIR, LRRC3, GALNT16, TMEM147, UGGT2, PLEKHA2, TRAPPC2L, CNDP2, RASAL2, TACC2, SLC2A3, MAGED2, NUP153, RECQL, TEX30, ANXA13, EMG1, LSM5, CEP350, TMED1, SUGCT, TMEM200B, MRPS10, PER3, BIVM-ERCC5, SUCO, CAPN15, ANG, VPS72, TUBGCP3, TATDN1, DRG2, RNF5, SPATA33, FGFR1, RHNO1, MIB2, SEC23IP, ACAD8, TSEN15, ZNF302, JAK2, BIVM, MNAT1, URB1, SAMM50, ETFRF1, BNIPL, TMEM126A, LIFR, SLC25A10, ZNF70, TVP23C-CDRT4, ZNF557, SLC25A35, PIP4P1, FAAP24, MYOM2, CHD3, HSP90AB1, F7, COBLL1, YBX3, ZIC2, COL6A1, MSANTD2, LRFN3, NTRK1, ARVCF, FKBP4, TMEM123, NUP155, DCUN1D5, ZHX1, UPP1, EEPD1, PIP4K2A, ERLIN2, POP4, UAP1, ERCC5, POLR1C, GRAMD1A, DHTKD1, XPNPEP3, SLC7A8, AKAP17A, POLR2I, TNFRSF18, FOXO3B, GDPGP1, CDADC1, NSMCE1, E2F3, ALKBH6, RRP36, KLHDC3, SLC45A3, SYCP2, DEF8, WNK1, SLC35B2, ADGRA2, PSMC4, GK, CUL4A, DPY19L3, PBX2, PRR7, CYB5D1, KMO, YAP1, NXN, TBC1D10A, MRPS18A, RAD51AP1, GNG4, FOXM1, ETFDH, TRIM37, PPFIA4, PLD6, TOP3A, METTL16, CPNE1, ZNF136, ABCF2, SLC35F2, PRRX1, UBALD1, SIM2, MED9, RUNX1, TTC19, RNASEH2A, RSBN1L, HS3ST3B1, OTUD1, ADCY2, SDHAF1, RCAN1, NRSN2, PCBP3, GON4L, CLCN5, BHLHE41, ZBTB44, MTCH1, THBS3, PRPSAP2, ANKRD10, HASPIN, PARVG, SH2D2A, CEP72, PCCA, PPIL1, GPR153, UBA2, NEMF, LTN1, KCTD12, XG, GPI, TRDMT1, TNFSF4, TOR3A, MMP13, ZNF287, PSPH, TMEM220, PARD3, SC5D, NFYA, ZNF599, CIAO2A, ODR4, HES7, SLC4A7, MAGOHB, PTGS2, ALDH3A2, SMCR8, PORCN, ZNF134, SEC16B, BCAS1, MTBP, ELAC2, CFAP96, HAS2, ARL8A, TNPO2, THYN1, CFAP45, NLGN4Y, NR2F2, FBXW9, TIGAR, FAM156B, TFDP1, ZC3H18, CRMP1, ZFYVE26, LGR6, TG, MRPL55, DAZ1, CEP78, TMEM240, UPF3A, SYCE2, IFITM1, LAMC1, NHERF1, KLHL20, ZFY, HOMER2, MIEF2, TSHR, FOXP4, ZKSCAN8, SMIM14, PLA2G6, KCNAB3, BMP7, KCTD15, FBXL15, CAMSAP1, KDM8, GPR183, SPG7, GLIS1, CD99, SLC36A4, GNE, LARP6, TERT, THBD, ASL, CDKN2A, ATP11A, SNAPC2, LETM2, RGP1, NCOR1, ERGIC2, TAF8, PDCD5, NUDT19, PTPN4, TNS3, BCL3, CDH15, SETD5, GPR3, ZNF626, LCMT1, ZNF155, ALDH1A3, RAB15
